Paper: PMC3039688 (part 1 of 2)
Source: Rummagene, which extracts columns of genes from supplementary tables. Genes are given as human symbols even where the study used another organism, and not in the table's order.

Column: pntd.0000954.s003.txt--Similar_Human_GeneSymbol; pntd.0000954.s004.txt--Similar_Human_GeneSymbol
Caption: than structural features. A table of all DENV-human protein interaction predictions is provided in **Table S1**  Predicted interactions between DENV2 and human. Columns include the the DENV protein's Entrez Protein accession or PDB code, Uniprot accession, and name; the DENV-similar protein's PDB code, Uniprot accession, Entrez Gene ID, and Symbol; the target protein's Uniprot accession, Entrez Gene ID, and Symbol; if the target is a known host factor; and if the predicted interaction was already known in the literature.(4.18 MB TXT)  Click here for additional data file
Genes (207): A2M, ACAD8, ACADVL, ADAR, ANXA3, AP2M1, APAF1, ARFIP2, ARHGDIA, ARHGEF11, ARHGEF12, AZU1, C1R, C1S, C3, C5, CAND1, CANT1, CD1A, CD1D, CD2, CD4, CD58, CD80, CD8A, CDON, CFB, CHMP1B, CLIC4, CLINT1, CMA1, CNOT9, CNTFR, COL20A1, COMT, COPG1, CPSF3, CSF2RB, CSF3R, CTNNB1, CTSG, CUL1, DAAM1, DDB1, DDX20, DDX3X, DDX6, DIMT1, DMC1, DNAJB1, DOT1L, DPP4, DSCAML1, EIF4G3, F10, F11, F13A1, F3, F7, FANCE, FBL, FBXW7, FCAR, FCER1A, FHOD1, FIS1, FKBP4, FLNC, FNTA, FNTB, GCDH, GGA1, GGA2, GGA3, GHR, GNB1, GSTA1, GSTM1, GSTM4, GZMA, HDAC8, HGF, HGFAC, HIP1R, HLA-DMB, HOXB1, HPN, HSPBP1, HTRA2, ICAM2, IFNB1, IFNGR1, IGSF9, IL10RA, IL12B, IL13RA1, IL22RA1, IL23A, IL2RB, IL2RG, IL4, IL4R, IL6R, IRAK4, ITGA2B, ITGAV, ITGB2, ITGB4, IVD, KEAP1, KIT, KLC2, KLK1, KLK4, KLK5, KLK6, KLKB1, KPNA1, KPNB1, LDLR, LTA4H, MADCAM1, MASP2, MET, MMP1, MMP2, MMP9, MST1, NCAM1, NCAM2, NCBP1, NCF2, NCR1, NEO1, NET1, NFATC1, NFATC2, NFKB1, NFKB2, NRCAM, NTRK2, OGT, PAX6, PC, PDCD4, PDK1, PDK2, PDK3, PDK4, PKD1, PKN1, PKNOX1, PKP1, PON1, POU2F1, PPP2R1A, PPP2R5C, PPP5C, PRLR, PRSS3, PRSS8, PRTN3, PSIP1, PTPRM, PUM1, RAD51, RANGAP1, RBBP7, RECQL, RELA, ROBO2, RUVBL1, SFN, SGTA, SMS, SOS1, SPART, SPON1, SRY, ST14, STAM2, STIP1, TBX3, TGM3, TK1, TLE1, TNPO1, TOM1, TP63, TRIM9, TSN, TYMP, TYRO3, UBTF, UNC45A, UPF2, VAV1, VCL, VPS4B, XPO1, XRCC1, YWHAB, YWHAE, YWHAG, YWHAH, YWHAQ, YWHAZ

Column: pntd.0000954.s003.txt--Interactor_GeneSymbol; pntd.0000954.s004.txt--Interactor_GeneSymbol
Genes (2376): A2M, AANAT, ABCA1, ABHD16A, ABI1, ABI2, ABI3, ABL1, ABLIM1, ACAD8, ACADM, ACADVL, ACE, ACIN1, ACP1, ACSS2, ACTA1, ACTB, ACTG1, ACTL6A, ACTN1, ACTN2, ACTN3, ACTN4, ACVR1, ADA, ADAM15, ADAM19, ADAM22, ADAM9, ADAMTS1, ADAMTS4, ADAR, ADD1, ADIPOR1, ADORA2A, ADRA1A, ADRA1B, ADRA1D, ADRA2A, ADRA2B, ADRA2C, ADRB1, AFAP1L2, AFDN, AFTPH, AGFG1, AGO2, AGT, AGXT, AHR, AHSP, AJAP1, AKAP13, AKAP8, AKAP9, AKR7A2, AKT1, AKT1S1, AKT2, ALB, ALDOA, ALOX12, ALS2, ALYREF, AMBP, AMOT, AMPH, ANGPT1, ANGPT2, ANGPT4, ANGPTL1, ANGPTL3, ANK1, ANK2, ANKRD1, ANKRD2, ANKRD23, ANKS1A, ANP32A, ANTKMT, ANXA1, ANXA2, ANXA3, ANXA5, ANXA6, AOC3, AP1AR, AP1G1, AP1M1, AP1M2, AP1S2, AP2A1, AP2A2, AP2B1, AP2M1, AP2S1, APBA2, APC, APC2, APCS, APEX1, APIP, APLP1, APOA1, APOA2, APOB, APOE, APOH, APP, APPBP2, APPL1, APPL2, APTX, AQP4, AR, ARAF, ARCN1, AREG, ARF1, ARF3, ARF5, ARF6, ARFIP2, ARHGAP1, ARHGAP10, ARHGAP26, ARHGAP5, ARHGDIA, ARHGDIB, ARHGEF11, ARHGEF12, ARHGEF18, ARHGEF2, ARHGEF6, ARHGEF7, ARID3A, ARIH2, ARL3, ARL4D, ARL6IP1, ARPC3, ARRB1, ARRB2, ASAP2, ASCC2, ATF3, ATF7IP, ATM, ATN1, ATOX1, ATP5F1A, ATP5F1B, ATP6V1E1, ATP6V1G1, ATR, ATRX, ATXN1, ATXN2, ATXN2L, AUP1, AURKA, AURKB, AVEN, AXIN1, AXIN2, AXL, AZGP1, B2M, B3GALT4, BACE1, BAD, BAG1, BAG6, BAIAP2, BAIAP2L1, BANP, BARD1, BAX, BCAN, BCAR1, BCCIP, BCL2, BCL2L1, BCL2L10, BCL2L11, BCL3, BCL9, BCLAF1, BCR, BDNF, BECN1, BEX3, BICD1, BICD2, BID, BIN1, BIRC2, BIRC3, BIRC5, BIRC6, BIRC7, BLK, BLM, BLMH, BLNK, BMX, BNIP1, BNIP3, BOC, BPTF, BRAF, BRAP, BRCA1, BRCA2, BRD7, BRF1, BRME1, BRMS1, BRMS1L, BSG, BSPRY, BTBD2, BTC, BTK, BTRC, BUB1, BUB1B, C11orf58, C1QA, C1QB, C1QBP, C1QTNF1, C1R, C1S, C2, C3, C3AR1, C5, C5AR1, C5AR2, C6, C7, C8B, CA9, CABLES1, CABLES2, CACNA1A, CACNA1B, CACNA1C, CAD, CALCR, CALM1, CALML5, CALR, CAMK1, CAMK2D, CAMK2G, CAMK4, CAMKK1, CAMP, CAND1, CANT1, CANX, CAPN1, CAPN3, CAPNS1, CARM1, CASC3, CASP3, CASP4, CASP7, CASP8, CASP9, CASR, CAV1, CAV2, CBL, CBLB, CBY1, CCAR1, CCDC106, CCDC174, CCDC85B, CCDC90B, CCDC91, CCL11, CCL13, CCL17, CCL18, CCL2, CCL22, CCL3L1, CCL5, CCL7, CCN1, CCNA2, CCND1, CCNE1, CCNG1, CCNH, CCNT2, CCNY, CCR1, CCR5, CCS, CCT2, CCT5, CD14, CD19, CD1A, CD1B, CD1D, CD1E, CD2, CD209, CD22, CD226, CD247, CD28, CD2AP, CD2BP2, CD36, CD38, CD3D, CD4, CD40, CD40LG, CD44, CD46, CD47, CD48, CD5, CD53, CD58, CD59, CD63, CD74, CD79A, CD80, CD81, CD82, CD86, CD8A, CD8B, CD9, CD99, CDC14A, CDC14B, CDC16, CDC25A, CDC25B, CDC25C, CDC27, CDC34, CDC37, CDC42, CDC5L, CDCA3, CDCP1, CDH1, CDH11, CDH15, CDH16, CDH2, CDH24, CDH3, CDH5, CDH7, CDH8, CDH9, CDK11B, CDK14, CDK16, CDK17, CDK2, CDK5, CDK5R1, CDK6, CDK9, CDKN1A, CDKN1B, CDKN2C, CDON, CDR2, CDX2, CEACAM1, CEBPA, CEBPB, CEBPD, CEBPZ, CELA1, CELF3, CENPC, CENPF, CEP126, CEP170, CEP250, CES1, CFAP20, CFB, CFD, CFH, CFHR3, CFHR4, CFHR5, CFI, CFL1, CFLAR, CFP, CGN, CHD3, CHD8, CHEK1, CHEK2, CHGA, CHGB, CHM, CHML, CHMP1A, CHMP1B, CHMP2A, CHMP4A, CHMP4B, CHMP4C, CHMP5, CHRNA4, CHST1, CHUK, CIB1, CIITA, CISH, CKAP2, CKAP4, CLASP1, CLCA1, CLCA2, CLCF1, CLDN1, CLEC3B, CLIC4, CLINT1, CLK1, CLK2, CLK3, CLNS1A, CLP1, CLTA, CLTB, CLTC, CLU, CMA1, CNOT10, CNR1, CNTF, CNTFR, CNTN1, CNTN2, COIL, COL13A1, COL17A1, COL18A1, COL1A1, COL1A2, COL2A1, COL4A1, COL4A2, COL4A3, COL4A4, COL4A5, COL4A6, COL6A2, COL6A3, COL7A1, COMMD1, COMP, COP1, COPB1, COPE, COPG2, COPS2, COPS3, COPS4, COPS5, COPS6, COPS7A, COPS8, COPZ1, COPZ2, CORO2B, COX17, CP, CPAMD8, CPAP, CPB2, CPE, CPM, CPN1, CPNE1, CPNE2, CPNE4, CPSF3, CR1, CR2, CRCT1, CREBBP, CRK, CRKL, CRLF1, CRMP1, CRP, CRTC1, CRTC2, CRTC3, CRY2, CRYAB, CSE1L, CSF1R, CSF2, CSF2RA, CSF2RB, CSF3, CSF3R, CSH1, CSK, CSN1S1, CSN2, CSNK1A1, CSNK1D, CSNK2A1, CSNK2A2, CSNK2B, CSRP3, CST3, CTF1, CTLA4, CTNNA1, CTNNA3, CTNNB1, CTNNBIP1, CTNND1, CTNND2, CTPS1, CTSB, CTSD, CTSE, CTSG, CTSL, CTTN, CUBN, CUL1, CUL2, CUL3, CUL4A, CUL4B, CUX1, CXCL1, CXCL10, CXCL11, CXCL12, CXCL2, CXCL5, CXCL8, CXCL9, CXCR4, CYBA, CYBB, CYCS, CYFIP2, CYTH1, CYTH2, DAB1, DAB2, DAPK1, DAPK3, DAXX, DAZAP2, DCAF7, DCC, DCK, DCN, DCP1A, DCP1B, DCP2, DCTN1, DCX, DDB2, DDO, DDX17, DDX19B, DDX24, DDX39A, DDX3X, DDX5, DEFA5, DENND4A, DES, DET1, DFFA, DHCR24, DHX15, DHX9, DIABLO, DIAPH1, DISC1, DISP3, DLAT, DLG1, DLG4, DLG5, DLGAP5, DMC1, DMTN, DNAJA1, DNAJA3, DNAJC3, DNM1, DNM1L, DNM2, DOCK2, DOCK7, DOK1, DOK2, DOK4, DOK5, DPM2, DPP4, DPPA2, DRAP1, DRD1, DRD2, DRD3, DSC1, DSC3, DSG1, DSP, DST, DTNBP1, DUSP3, DVL1, DVL2, DVL3, DXO, DYNC1H1, DYNC1I1, DYNLL1, DYRK1A, DYSF, E2F1, E2F5, E4F1, EDC3, EDIL3, EDN1, EDN2, EDN3, EEA1, EEF1A1, EEF1G, EEF2, EFEMP1, EFEMP2, EGFL6, EGFR, EGR1, EGR4, EHD2, EIF1, EIF2AK2, EIF2S2, EIF3A, EIF3B, EIF4A1, EIF4A2, EIF4A3, EIF4E, EIF4G1, EIF4G2, EIF4G3, EIF5, EIF5A, EIF6, ELANE, ELAVL1, ELF1, ELF3, ELL, ELL3, ELN, ELP2, EMD, EMG1, EML3, EN1, ENO1, ENTREP1, EP300, EPB41, EPB41L1, EPB41L3, EPHA2, EPHB2, EPHB3, EPN2, EPO, EPOR, EPS15, EPS8, EPS8L1, EPS8L2, ERBB2, ERBB3, ERBIN, ERC1, ERCC2, ERCC3, ERCC6, ERCC8, ERF, ERG28, ERH, ESM1, ESR1, ESR2, ETF1, ETHE1, ETS1, ETV3, EWSR1, EXOSC1, EXOSC10, EXOSC4, EXOSC6, EXOSC8, EXOSC9, EZH2, EZR, F10, F11, F11R, F12, F13A1, F13B, F2, F2R, F2RL1, F2RL2, F2RL3, F3, F5, F7, F8, F9, FADD, FAF1, FANCA, FANCB, FANCC, FANCD2, FANCG, FAP, FARP2, FAS, FASLG, FBH1, FBL, FBLIM1, FBLN1, FBLN2, FBXW11, FBXW2, FBXW4, FBXW7, FCAR, FCER1A, FCER1G, FCER2, FCGR1A, FCGR3A, FCGRT, FCN2, FDXR, FEM1B, FEN1, FER, FES, FGA, FGD6, FGFR1, FGFR3, FGFR4, FGG, FGR, FHL2, FHOD1, FIS1, FKBP1A, FLNA, FLNB, FLT1, FN1, FNTA, FNTB, FOS, FOXA2, FOXG1, FOXO1, FOXO3, FOXO4, FOXP3, FRMD6, FRS2, FRS3, FSCN1, FSHR, FST, FSTL3, FTH1, FTL, FUBP1, FURIN, FUS, FUT4, FXR2, FXYD6, FYN, G3BP1, G3BP2, GAB1, GAB2, GABBR1, GAD2, GAK, GALNT6, GAPDH, GAPVD1, GAS6, GBF1, GBP1, GC, GCDH, GDF9, GDI1, GDNF, GEM, GEMIN4, GEMIN5, GFRA1, GGA1, GGA2, GGA3, GGCX, GH1, GH2, GHR, GIPC1, GIT1, GIT2, GLB1, GLG1, GLMN, GLRX3, GNA12, GNA13, GNAI1, GNG10, GNG11, GNG13, GNG2, GNG3, GNG4, GNG7, GNL3, GNPTG, GOLGA1, GOLGA4, GOLM1, GOT2, GP1BA, GP1BB, GP5, GPRIN2, GPS1, GPS2, GPX7, GRAP, GRAP2, GRB10, GRB14, GRB2, GRB7, GREM1, GRIK1, GRIK2, GRIK3, GRIN1, GRIN2D, GRM4, GRM5, GRM7, GRM8, GRN, GRP, GSK3A, GSK3B, GSN, GSTA1, GSTA2, GSTM1, GSTM2, GSTM3, GSTM4, GSTP1, GTF2B, GTF2H1, GTF2I, GTPBP4, GUSB, GZMA, H1-0, H1-2, H2BC21, H3-4, H4C16, HABP4, HAPLN1, HAX1, HBA1, HBA2, HBB, HBE1, HBG2, HBZ, HCFC1, HCK, HDAC1, HDAC2, HDAC3, HDAC4, HDAC5, HDAC7, HDHD2, HDLBP, HECTD1, HERPUD1, HES1, HES6, HEXIM1, HEY1, HFE, HGF, HGFAC, HGS, HHEX, HIC2, HID1, HIF1A, HIP1, HIP1R, HIPK1, HIPK2, HIPK3, HIRA, HK3, HLA-A, HLA-B, HLA-C, HLA-DMA, HLA-DOB, HLA-DPA1, HLA-DQA1, HLA-DQA2, HLA-DQB1, HLA-DRA, HLA-E, HLA-F, HLA-G, HMGA2, HMGB1, HMGB2, HMGN1, HNF1A, HNF4A, HNRNPA1, HNRNPAB, HNRNPD, HNRNPF, HNRNPH1, HNRNPK, HNRNPLL, HNRNPM, HNRNPU, HOMER3, HOXB1, HOXB6, HOXB7, HOXD9, HP, HPN, HRAS, HRG, HSD17B1, HSF1, HSF2, HSP90AA1, HSP90AB1, HSPA14, HSPA1A, HSPA1B, HSPA2, HSPA5, HSPA8, HSPA9, HSPB1, HSPB6, HSPD1, HSPE1, HTR2A, HTT, ICAM1, ICAM2, ICAM3, ICAM4, ICAM5, IFI16, IFNA2, IFNA5, IFNA8, IFNAR1, IFNAR2, IFNB1, IFNG, IFNGR1, IFNGR2, IFT54, IGF1, IGF1R, IGF2, IGF2R, IGFBP3, IGFBP5, IGSF21, IKBKB, IKBKG, IKZF1, IL10, IL10RB, IL12A, IL12B, IL12RB1, IL12RB2, IL13, IL13RA1, IL13RA2, IL15, IL15RA, IL16, IL1B, IL2, IL22, IL23A, IL23R, IL27RA, IL2RA, IL2RB, IL2RG, IL3, IL31RA, IL32, IL3RA, IL4, IL4R, IL5RA, IL6, IL6R, IL6ST, IL7, IL7R, IL9R, ILK, ING1, ING4, ING5, INPP5A, INPP5D, INPP5E, INPPL1, INSR, IPO13, IPO5, IPO7, IPO8, IPO9, IQGAP1, IRAK1, IRAK1BP1, IRF1, IRF2, IRF3, IRF4, IRF5, IRF9, IRS1, IRS2, IRS4, ISOC2, ITCH, ITGA1, ITGA2, ITGA2B, ITGA3, ITGA4, ITGA5, ITGA6, ITGA8, ITGAD, ITGAL, ITGAM, ITGAV, ITGAX, ITGB1, ITGB2, ITGB3, ITGB3BP, ITGB4, ITGB5, ITGB6, ITGB7, ITGB8, ITIH2, ITSN1, IVD, JAK1, JAK2, JAK3, JAKMIP1, JUN, JUP, KAT2B, KAT5, KCNAB2, KCND2, KCNH2, KCNJ11, KCNJ2, KCNJ3, KCNK15, KCNK3, KCNK9, KDM6A, KDR, KHDRBS1, KIAA0408, KIAA0930, KIF17, KIF1B, KIF1C, KIF20A, KIF23, KIF5A, KIF5B, KIF5C, KIR2DL4, KISS1, KIT, KITLG, KLC1, KLC2, KLC3, KLC4, KLF4, KLF5, KLF6, KLK2, KLK3, KLKB1, KLRD1, KMT2A, KNG1, KNSTRN, KPNA1, KPNA2, KPNA3, KPNA4, KPNA6, KPNB1, KRAS, KRT1, KRT14, KRT18, KRT8, KRT9, KRTAP4-12, KY, L1CAM, L3MBTL2, LACRT, LAMA1, LAMA3, LAMA4, LAMP1, LARP1, LAT, LAT2, LBR, LCAT, LCK, LCN2, LCP2, LDLR, LDLRAP1, LEF1, LEP, LGALS1, LGALS13, LGALS3, LGALS3BP, LIF, LIFR, LIG3, LILRB1, LILRB2, LIMA1, LIMK1, LINGO1, LITAF, LMNA, LMNB1, LMO2, LMO4, LMO7, LNPEP, LNX1, LPA, LPAR2, LRCH3, LRG1, LRIF1, LRP1, LRP1B, LRP2, LRP3, LRPAP1, LSM1, LSM8, LSR, LTBP1, LUC7L2, LY6E, LY9, LYL1, LYN, LYPLA1, LYST, M6PR, MACF1, MAD1L1, MAD2L1, MAD2L1BP, MADCAM1, MAFG, MAG, MAGEB18, MAGI1, MAGI2, MAGI3, MAGOH, MAP1A, MAP1B, MAP1LC3B, MAP2K4, MAP2K6, MAP3K10, MAP3K12, MAP3K14, MAP3K2, MAP3K3, MAP3K4, MAP3K5, MAP3K7, MAP3K8, MAP4K3, MAP4K4, MAPK1, MAPK10, MAPK12, MAPK14, MAPK3, MAPK6, MAPK7, MAPK8, MAPK8IP3, MAPK9, MAPKAP1, MAPKAPK2, MAPT, MARCHF4, MARCHF5, MARCKS, MARK2, MARK3, MARK4, MASP1, MASP2, MATK, MATN2, MBD3, MBIP, MBL2, MCM3, MCM5, MDC1, MDFI, MDH2, MDK, MDM2, MDM4, MEA1, MED1, MED17, MED31, MED4, MEF2D, MEGF10, MEIS1, MEN1, MEP1A, MEP1B, MERTK, MET, MFAP1, MGST3, MIA, MICALL1, MIEF1, MINK1, MITF, MKNK1, MLF1, MLH1, MLLT10, MLXIP, MMP1, MMP10, MMP14, MMP17, MMP2, MMP25, MMP26, MMP3, MMP7, MMP9, MMS22L, MNAT1, MNDA, MORF4L2, MPDZ, MPHOSPH6, MRGBP, MRPL20, MS4A2, MSN, MST1, MST1R, MSTN, MSX1, MTA1, MTA2, MTOR, MTPN, MTREX, MTSS1, MUC1, MUC20, MXD1, MYB, MYBPC1, MYBPC3, MYC, MYCBP2, MYD88, MYH9, MYO7A, MYOC, MYOM1, MYOM2, MYOT, MYOZ1, MYOZ2, MYOZ3, N4BP3, NADSYN1, NBR1, NCAM1, NCAN, NCBP1, NCBP2, NCF4, NCK1, NCK2, NCKAP1, NCKIPSD, NCOA1, NCOA2, NCOA3, NCOA6, NCOR1, NCOR2, NDE1, NDEL1, NDN, NEB, NECAP2, NEDD4L, NEDD8, NEDD9, NEFH, NEFL, NEIL1, NEK1, NEK3, NELFCD, NEURL2, NEUROD2, NF2, NFASC, NFAT5, NFATC2, NFATC2IP, NFATC4, NFE2L2, NFKB1, NFKB2, NFKBIA, NFKBIB, NFKBIE, NFKBIZ, NFRKB, NFYA, NGF, NGFR, NHERF1, NHERF2, NID1, NIF3L1, NKRF, NKX2-1, NLRP1, NMD3, NME3, NMI, NOB1, NOLC1, NOTCH1, NOTCH4, NPAT, NPHP1, NPM1, NQO1, NR0B2, NR3C1, NR3C2, NR4A1, NR5A1, NRAP, NRCAM, NRIP1, NT5E, NTAQ1, NTF3, NTF4, NTN1, NTN3, NTRK1, NTRK2, NUAK1, NUCLEOLIN, NUFIP2, NUMB, NUMBL, NUP107, NUP153, NUP214, NUP50, NUP54, NUP62, NUP62CL, NUP88, NUP98, NXF1, NXF2, NXF3, NXT1, OBSCN, OGG1, OGT, OLFM2, OLFM4, OPRM1, ORC1, OSBPL3, OSM, OSMR, P2RY2, P4HB, PABPC1, PABPN1, PACSIN1, PACSIN3, PAEP, PAFAH1B3, PAG1, PAIP1, PAK1, PAK2, PAK4, PAPOLA, PAPPA, PARD3, PARD3B, PARD6A, PARD6B, PARP1, PARP2, PATJ, PAX5, PAX6, PBX1, PBX2, PCBD2, PCBP2, PCDHA4, PCNA, PCOLCE, PCSK5, PDC, PDCD11, PDCD4, PDCD6IP, PDCL, PDCL2, PDE3B, PDE6D, PDGFA, PDGFB, PDGFRA, PDGFRB, PDHA1, PDHX, PDIA3, PDK1, PDK2, PDK4, PDPK1, PDZK1, PEA15, PECAM1, PELI1, PELI2, PEX10, PEX12, PEX13, PEX14, PEX2, PEX7, PF4, PFKFB2, PFN1, PFN2, PGAM5, PGR, PHAX, PHB1, PHB2, PHLDB2, PHYH, PI4KA, PI4KB, PIAS1, PIAS2, PIAS3, PIAS4, PIK3C3, PIK3CA, PIK3CB, PIK3CD, PIK3CG, PIK3R1, PIK3R2, PIK3R4, PILRA, PIM1, PIN1, PIN4, PIP, PITX2, PKD1, PKD2, PKN1, PKNOX2, PKP2, PLA1A, PLA2G1B, PLAAT3, PLAGL1, PLAT, PLAU, PLAUR, PLCD1, PLCE1, PLCG1, PLCG2, PLCL2, PLD1, PLD2, PLEC, PLEKHA5, PLEKHB2, PLEKHF2, PLG, PLK1, PLK3, PLK4, PLP1, PLSCR1, PLXNB1, PLXNB2, PLXNB3, PML, PMM1, PNKP, PNN, POLA1, POLB, POLE2, POLR1E, POLR1G, POLR2A, POM121, POU2AF1, POU2F1, PPA1, PPARA, PPBP, PPFIA1, PPFIA2, PPFIA3, PPFIBP1, PPHLN1, PPIA, PPIG, PPM1A, PPP1CA, PPP1CC, PPP1R12A, PPP1R13B, PPP1R13L, PPP1R15A, PPP1R1B, PPP2CA, PPP2R1A, PPP2R1B, PPP2R3A, PPP2R3B, PPP2R5A, PPP3CB, PPP3R1, PPP4C, PPP5C, PPP6R3, PRDM1, PRDX6, PRELP, PRIM1, PRKAA1, PRKAB1, PRKACA, PRKCA, PRKCB, PRKCD, PRKCG, PRKCH, PRKCI, PRKCQ, PRKCZ, PRKD1, PRKD3, PRKDC, PRKG1, PRKN, PRKRA, PRL, PRLR, PRMT1, PRMT5, PRNP, PROC, PROCR, PROS1, PROZ, PRP4K, PRPF38B, PRPF40A, PRPSAP1, PRRC2A, PRSS2, PRSS23, PRTN3, PSEN1, PSEN2, PSMB6, PSMD11, PSME1, PSTPIP1, PTEN, PTGES3, PTGS2, PTH1R, PTHLH, PTK2, PTK2B, PTMA, PTN, PTP4A3, PTPN1, PTPN11, PTPN13, PTPN14, PTPN2, PTPN3, PTPN4, PTPN6, PTPRA, PTPRB, PTPRC, PTPRE, PTPRF, PTPRJ, PTPRK, PTPRM, PTPRO, PTPRS, PTPRU, PTPRZ1, PTTG1, PXN, PYGO1, PZP, RAB11A, RAB11FIP2, RAB11FIP5, RAB4A, RAB5A, RABAC1, RABEP1, RABGAP1, RABGEF1, RABGGTB, RAC1, RAC2, RACGAP1, RACK1, RAD51, RAD51AP1, RAD51C, RAD52, RAD54B, RAD54L, RAF1, RAI14, RALA, RALBP1, RALGPS2, RALY, RAN, RANBP10, RANBP2, RANBP3, RANBP9, RANGAP1, RAP1A, RAPGEF2, RAPGEF6, RARA, RASA1, RASAL2, RASD1, RASGRF1, RASSF7, RASSF8, RAVER1, RAX, RB1, RBBP4, RBBP7, RBL2, RBM39, RBM8A, RBP1, RBX1, RCC1, RCHY1, RDX, RECK, RECQL, REG3A, REL, RELA, RELB, REM1, REPS2, RFC1, RFLNA, RGPD5, RGS12, RGS3, RGS7, RHOA, RHOB, RHOG, RHOQ, RIBC2, RIMS1, RIMS2, RIN1, RIN2, RIN3, RIOK1, RIT2, RMDN3, RND2, RNF10, RNF11, RNF25, RNF40, RNF5, RNF7, RNGTT, RNPS1, ROBO1, RPA1, RPA2, RPGR, RPH3A, RPL23A, RPL30, RPL5, RPL6, RPLP1, RPRD2, RPS13, RPS15, RPS15A, RPS2, RPS25, RPS27A, RPS6KA1, RPS6KA5, RPS6KB1, RPS7, RRAD, RRAS, RRM1, RRM2, RRM2B, RRP12, RSF1, RSPH14, RUNX1, RUNX1T1, RUNX3, RUVBL1, RUVBL2, RWDD2B, RXRA, S100A10, S100A2, S100A4, S100A6, S100A7, S100A8, S100B, SACM1L, SALL1, SAMD4A, SAMD4B, SAP30, SAT1, SCAMP1, SCARB1, SCGB1A1, SDC1, SDC2, SEC16B, SEC31A, SELE, SELL, SELPLG, SEMG1, SEMG2, SERPINA1, SERPINA10, SERPINA3, SERPINA4, SERPINA5, SERPINB1, SERPINB13, SERPINB2, SERPINB6, SERPINB8, SERPINB9, SERPINC1, SERPIND1, SERPINE1, SERPINE2, SERPINF2, SERPING1, SERPINH1, SERPINI1, SET, SETD7, SETDB1, SF3B3, SFN, SGCD, SGCG, SGK1, SGTA, SH2B1, SH2B2, SH2B3, SH3BP2, SH3BP4, SH3BP5L, SH3GL2, SH3GL3, SH3GLB1, SH3KBP1, SHANK3, SHB, SHBG, SHC1, SHC2, SHC3, SHKBP1, SHPRH, SHROOM2, SIAH1, SIAH2, SIGLEC10, SIN3A, SIRT1, SIRT3, SIX1, SIX2, SIX3, SIX6, SKIL, SKP1, SKP2, SLA, SLC17A7, SLC1A6, SLC25A3, SLC3A2, SLC4A7, SLC6A2, SLC8A1, SLC8A2, SLC8A3, SLC9A1, SLC9A2, SLIT2, SLIT3, SLPI, SMAD1, SMAD2, SMAD3, SMAD4, SMAD5, SMAD9, SMARCA4, SMARCB1, SMARCC2, SMC1A, SMG5, SMN1, SMN2, SMNDC1, SMURF1, SMURF2, SNAP23, SNAP25, SNAP91, SNAPC4, SNAPIN, SNCA, SNIP1, SNRNP200, SNRPA1, SNRPB, SNRPD1, SNRPD2, SNRPD3, SNRPE, SNRPF, SNRPG, SNRPN, SNUPN, SNX1, SNX17, SNX18, SNX2, SNX4, SNX5, SNX9, SOCS1, SOCS2, SOCS3, SOCS5, SOCS6, SOD1, SON, SORBS1, SORBS2, SORL1, SORT1, SOS1, SOS2, SOX1, SOX10, SOX17, SOX2, SOX3, SOX9, SP1, SP3, SPAG9, SPARC, SPG21, SPI1, SPINK5, SPINT1, SPINT2, SPN, SPOCK1, SPP1, SPRED1, SPRED2, SPSB1, SPTA1, SPTAN1, SPTB, SPTBN1, SQSTM1, SRC, SREBF2, SRF, SRGAP2, SRGN, SRP19, SRPK1, SRRM1, SRRM2, SRSF1, SRSF10, SRSF3, SSRP1, SSTR3, SSTR5, ST13, ST14, ST3GAL4, ST8SIA2, ST8SIA3, ST8SIA4, STAMBP, STAT1, STAT2, STAT3, STAT5A, STAT5B, STAT6, STAU1, STK11, STK38, STK38L, STK4, STON2, STRADB, STRN4, STUB1, STX1A, STX5, STXBP2, STXBP3, SUCLG1, SUFU, SULT1E1, SUMF2, SUMO1, SUMO2, SUMO3, SUMO4, SUV39H1, SVIL, SYK, SYN1, SYNJ1, SYNRG, SYT4, SYTL1, SYTL5, TAB1, TAC1, TADA3, TAF1, TAF11, TAF15, TAF1A, TAF1B, TAF1C, TAF4B, TAF6, TAF9, TAF9B, TAP1, TAP2, TAPBP, TAX1BP3, TBC1D1, TBC1D17, TBC1D4, TBC1D5, TBK1, TBL1X, TBL3, TBP, TBPL1, TBX3, TBXA2R, TCAP, TCEA2, TCF3, TCF7L1, TCF7L2, TCOF1, TDG, TEC, TEK, TENT5A, TENT5C, TEP1, TERF1, TERF2IP, TERT, TESK1, TESK2, TEX11, TFAP2A, TFAP2C, TFDP1, TFDP2, TFE3, TFPI, TFPI2, TFR2, TFRC, TGFA, TGFB1, TGFBI, TGFBR1, TGFBR2, TGM2, TGOLN2, TH, THAP1, THAP8, THBD, THBS1, THBS2, THRA, THRAP3, THRB, THY1, TIAM1, TICAM2, TIE1, TIMP1, TIMP2, TIMP3, TIMP4, TJP2, TK1, TLE1, TLE2, TLE4, TLE5, TLK2, TLN1, TLR10, TLX1, TLX2, TMEM102, TMEM62, TMF1, TMPO, TMPRSS6, TMSB4X, TNC, TNF, TNFAIP3, TNFRSF10A, TNFRSF11B, TNFRSF1A, TNFRSF1B, TNFSF11, TNIP2, TNK2, TNNI3K, TNPO1, TNS2, TOLLIP, TOP1, TOP2A, TOP2B, TOPORS, TP53, TP53BP1, TP53BP2, TP53INP1, TP53RK, TP63, TP73, TPD52L1, TPH1, TPSAB1, TRA2B, TRADD, TRAF2, TRAF6, TRAK1, TRAK2, TRIAP1, TRIB3, TRIM11, TRIM21, TRIM23, TRIM25, TRIM28, TRIM63, TRIM9, TRIO, TRIP10, TRIP13, TRIP4, TRIP6, TSC1, TSC2, TSC22D3, TSG101, TSHR, TSNAX, TSPAN15, TST, TTK, TTN, TUBA3C, TUBA4A, TUBB, TUBB3, TWIST1, TXN, TYK2, U2AF2, UBB, UBC, UBE2A, UBE2D2, UBE2D3, UBE2I, UBE2K, UBE2R2, UBE3A, UBQLN2, UBQLN4, UBR1, UBR5, UBTF, UCP2, UCP3, UNC119, UNC5CL, UPF1, UPF2, UPF3A, UPF3B, USP2, USP37, USP40, USP7, USP8, USP9X, UTP14A, UTY, VAMP3, VASP, VAV1, VAV2, VCAM1, VCL, VDR, VEGFA, VEGFB, VHL, VIM, VNN2, VPS26B, VPS29, VPS4A, VPS4B, VRK1, VSX2, VTN, VWF, WASL, WDR33, WDR44, WDR77, WDR97, WEE1, WNK1, WRN, WT1, WWOX, WWP1, WWP2, WWTR1, XIAP, XPO1, XPO5, XPO7, XPOT, XRCC5, XRCC6, XRN1, XRN2, YAP1, YARS1, YBX1, YES1, YWHAB, YWHAE, YWHAG, YWHAH, YWHAQ, YWHAZ, ZAP70, ZBTB16, ZBTB21, ZC3H7B, ZCCHC10, ZFAND6, ZFP36, ZFP64, ZFYVE16, ZFYVE9, ZHX1, ZMYND8, ZNF148, ZNF208, ZNF24, ZNF408, ZNF467, ZNF655, ZYX
